Paper: PMC13646257
Gene lists read by software from the paper's tables and supplementary files (Rummagene). Names were converted to human gene symbols, whatever the organism studied; row order is not kept.

Column: 41538_2026_962_MOESM2_ESM.xlsx-Day_2_DEG-Preferred_name
Genes (143): AFMID, AIMP1, AK6, ATAD3A, ATG14, ATG4C, BNIP3, C1QBP, CBX1, CES2, CHAF1B, CIAO1, CMPK1, CRBN, CREG1, CRISP2, CRYAA, CRYAB, CTSB, CUEDC1, CYP3A4, DCPS, DDX27, DDX39A, DEF8, DGKE, DNAJA2, DNAJC25, DUS3L, DUSP14, ECHDC3, EEF1AKMT2, EHD4, EI24, EIF2S2, ENDOG, EZH1, FARSA, FBL, FBXL20, FKBP6, FLCN, GAR1, GNMT, GRPEL1, HABP2, HDAC11, HPS5, HSPE1, IMPDH2, IPO4, KDELR1, KDM6A, KDR, LAMTOR1, LARS1, LCT, LUC7L3, LYAR, MAK16, MAN2B1, MCM2, MCM4, MCMBP, MDN1, METAP2, MMEL1, MRPS25, NAA10, NAT10, NIT2, NOLC1, NOP56, NSUN2, NUB1, NUP85, ORC1, ORC4, ORC6, PABPN1, PAICS, PAK1IP1, PDCD4, PIGO, PITPNB, POLR3E, PPAN, PRMT9, PROX1, PRSS53, PTCD2, PUS7, PUSL1, PWP2, RAB18, RAB9B, RANGAP1, RBM34, RHOBTB1, RSL1D1, SAE1, SCCPDH, SCD, SELENOI, SKP2, SLC22A16, SLC25A36, SLC25A37, SLC30A1, SLC52A3, SLC7A6, SMG6, SPART, SPON2, SRP9, SRSF6, SRXN1, SSBP1, SUPV3L1, SUV39H2, TBC1D15, TBC1D8, TFPI, TGFB1I1, THADA, TIMM44, TMEM147, TMEM179, TMEM209, TMEM65, TP53INP1, TPK1, TTC27, TTC4, TTLL4, TYSND1, UGT2A1, VPS4A, WARS1, WFIKKN2, XRCC1, YPEL2, ZNRF2

Column: 41538_2026_962_MOESM2_ESM.xlsx-Day_7_DEG-Preferred_name
Genes (270): AARSD1, ABAT, ABCC4, ACE, ACLY, ACTR5, ADH5, AFG2A, AGO1, AMPD3, ANKLE1, ANP32A, ARL5B, ARL8B, ASL, ATAD5, ATP5F1A, ATP5F1B, BAG2, BBOX1, BCAR3, BMP2, BUB1, BUD23, C2CD2, C2orf69, CA14, CAPZB, CASP7, CCDC88A, CCT3, CCT5, CCT6A, CD109, CDC45, CDK10, CDT1, CELF2, CELSR2, CES2, CES5A, CGRRF1, CHAF1A, CHIA, CLSPN, COL11A1, COL4A1, COL5A2, COQ2, CPD, CPVL, CROCC, CRYAA, CRYAB, CYP4V2, DCLRE1A, DCPS, DDX39A, DHFR, DHRS11, DHRS7, DLAT, DNA2, DOK2, DUS3L, E2F4, EGR1, EIF2D, EIF4A2, ELOVL7, EPHX1, EPPIN, FAABTP, FBN2, FBXL14, FBXO28, FECH, FEN1, FERMT2, FEZ2, FMN2, FSCN1, FUCA1, FUZ, GALNT2, GANC, GET3, GFPT1, GINS1, GLDC, GLRA3, GNMT, GPD2, GPT2, GRHL2, GTPBP2, GYS2, H2AZ1, HBS1L, HES6, HIBADH, HM13, HMCN1, HNRNPA2B1, HNRNPH1, HNRNPK, HPGDS, HPS5, HSD17B11, HSPG2, IDH2, IFT122, IGSF9B, ING3, INO80D, KDM6A, KDSR, KLHL20, KTI12, LAMB1, LAMC3, LCT, LDLRAP1, LHFPL5, LIG1, LMLN, LRMDA, LRRC20, LUC7L3, MAB21L1, MAN2B1, MCM2, MCM3, MCM6, MCM7, MELTF, METTL23, MGME1, MLH1, MOCS3, MOV10L1, MTHFS, MYORG, NCAPH2, NFIL3, NID1, NIT2, NMUR1, NNT, NOCT, NOLC1, NPC2, NR4A2, NR5A2, NSD1, NSUN2, NTAQ1, NUB1, NUDT18, NUP107, NUP133, NUP205, OVOL1, PAK1IP1, PAPLN, PCNA, PDK2, PDSS1, PDXK, PGD, PHF20, PHLDB1, PHLPP2, PHYHD1, PIF1, PIK3R3, PISD, PLOD1, POGLUT1, POLA2, POLD2, POLE2, PPP1R3B, PPT1, PRDM1, PRIM2, PRKG1, PSMA1, PSMA6, PSMC2, PSMD14, PSMG2, PTCD2, PUS7, PWP1, RAB21, RAD1, RAD21, RCC1, RCHY1, RCL1, RFC1, RFC2, RFC4, RGN, RMND5A, RNF141, RNFT2, RORB, RPA2, RPL23A, RPL31, RPLP2, RPS21, RPS6KA2, RRM1, RRM2B, RTCB, RTKN2, SAE1, SENP6, SF3B3, SLC16A2, SLC25A36, SLC26A11, SLC2A4, SLC39A5, SLC46A3, SLC7A1, SLC8A3, SLCO4A1, SMOC1, SMPD1, SNX27, SPARC, SPR, ST14, STK11, TANGO2, TAT, TDRD7, TENT5A, TEX10, TFPI2, THG1L, TK2, TMEM209, TMEM245, TMEM62, TMPRSS15, TPPP, TRAIP, TRMT2A, TWSG1, UAP1, UBA2, UBE2G1, UBXN6, UCHL3, UGT2A1, UPB1, UQCRC2, USP14, USP5, WDHD1, YARS1, YWHAE, ZNF362, ZNF512B, ZSWIM7
